Paper: PMC5925453
Gene lists read by software from the paper's tables and supplementary files (Rummagene). Names were converted to human gene symbols, whatever the organism studied; row order is not kept.

Column: main.nxml--Target
Caption: U.S. TP Therapeutics Inc. (San Diego, CA, U.S) has developed the Src/FAK/JAK2 inhibitor TPX-0005 (**Table 2**)  In vitro kinase activity of TPX-0005JAK3EPHA8IGFRPLK4AXLMARK3
Genes (14): ALK DDR1 FGR FYN JAK2 LYN NTRK1 NTRK2 NTRK3 NUAK1 PTK2 ROS1 SRC TXK

Column: main.nxml--Target_1
Caption: U.S. TP Therapeutics Inc. (San Diego, CA, U.S) has developed the Src/FAK/JAK2 inhibitor TPX-0005 (**Table 2**)  In vitro kinase activity of TPX-0005JAK3EPHA8IGFRPLK4AXLMARK3
Genes (15): BLK BTK DDR2 EPHA1 GRK7 HCK INSRR JAK1 LCK LTK NUAK2 PTK2B RET TNK2 TYK2

Column: main.nxml--Target_2
Caption: U.S. TP Therapeutics Inc. (San Diego, CA, U.S) has developed the Src/FAK/JAK2 inhibitor TPX-0005 (**Table 2**)  In vitro kinase activity of TPX-0005JAK3EPHA8IGFRPLK4AXLMARK3
Genes (6): AXL EPHA8 IGF1R JAK3 MARK3 PLK4
